Gene lists read by software from the paper's tables and supplementary files (Rummagene). Names were converted to human gene symbols, whatever the organism studied; row order is not kept.

Genes (54): SIPA1L2, HPR, S100Z, INF2, RETN, ANGPTL4, ST14, C1QC, CLDND2, GPA33, CACNB1, TMEM150B, RCN3, MCEMP1, IL27, PCOLCE2, PPP1R15B, AMOTL1, CD300A, MEGF9, PDE1B, CPT1A, CABLES1, PDK4, RBP7, PHACTR1, TRIM14, TCF7, LRP5, ACSS3, MS4A7, FCGR3A, MAP3K8, KLF11, TMEM37, KBTBD11, FOS, MS4A14, FAM3B, HP, TSKS, HMOX1, ACADVL, MACC1, IMPA2, VSIG10L, FCGRT, DLG4, PLIN2, KRT4, HS3ST1, ANKRD1, TASL, C1orf162
Column: oncotarget-06-13416.nxml--Gene
Caption: genes in ascites-associated macrophages from ten different patients (Table S5) with the set of **1**  PPARβ/δ target genes upregulated1 in ovarian cancer TAMsACADVLACSS3AMOTL1ANGPTL4ANKRD1C19orf59C1orf162C1QCCABLES1CACNB1CD300ACLDND2CPT1ACXorf21DLG4FAM3BFCGR3AFCGRTFOSGPA33HMOX1HPHPRHS3ST1IL27IMPA2INF2KBTBD11KLF11KRT4LRP5MACC1MAP3K8MEGF9MS4A14MS4A7PCOLCE2PDE1BPDK4PHACTR1PLIN2PPP1R15BRBP7RCN3RETNS100ZSIPA1L2ST14TCF7TMEM150BTMEM37TRIM14TSKSVSIG10L

Genes (266): PCDH12, DNAAF4, GFPT2, G0S2, NEDD9, MMP7, CDH6, CXCL2, OLFML3, TNFRSF4, ARG2, TSPAN13, AZU1, LPCAT3, SLC27A5, TNFRSF17, TPD52L1, P2RY13, ZNF695, BCAR1, ARHGEF28, DAPK2, RETN, GSDMA, ECH1, LIF, TMEM91, CCND1, RNF122, CXCL8, CABLES1, AREG, SLC22A5, FAM110C, IL33, TNC, HSD11B1, FAM89A, STEAP4, HEXIM2, ATOH8, FAM81A, SOWAHC, SFN, GGT5, GREM1, VNN2, GATA2, RASL11A, SMPDL3A, LPAR3, GPA33, MGARP, ACSS3, MT1A, CDKN2B, IFIT3, DNAJC5B, CLEC12A, DPYS, SAA2, ST14, TSKS, MT1H, PTGS2, ACADS, TMEM177, CACNA2D3, RCN3, ETFDH, CD226, NIBAN3, S100Z, TNFSF15, KMT5C, CACNB1, MFAP5, ACKR1, AMOTL1, TAS2R8, SLC7A2, TMEM37, SIGLEC11, ACADVL, AQP1, SPATA22, ACACB, SEMA3G, MTSS1, MCEMP1, KCNJ10, CLDND2, F13A1, MAP1A, INMT, NES, SLC35F3, ETFB, APOBEC3B, LILRA5, ANGPTL4, GIMAP7, MMP19, FAM13A, ACAA2, CPT1A, CXCR1, SIPA1L2, PRRX1, ZNF728, GNG2, LRRN1, PRR16, IGLL5, SPRR3, BCL3, MS4A14, HCAR3, ASCL2, CXCL1, KRT4, SLC24A3, ZDHHC19, ETV5, TMEM135, FZD4, STMN1, TP53TG3C, IFI44L, SLC5A3, CXCL13, CXorf38, TNFSF18, IMPA2, OR6N1, PHACTR1, CCR2, SCN9A, CD6, CMPK2, SLC25A20, LAMA1, TMEM121B, LTA, SLC25A27, CYGB, PDE6G, MT1HL1, INF2, NLRC4, IFIT1, RBP7, IFIT2, FABP4, PROC, TCF7, HS3ST1, ACKR3, SNCAIP, ABCG2, CEP70, PDE1B, CXCL5, FAM3B, PELI3, ADGRD1, CXCL3, CYP27B1, BDH1, CD300E, MAP3K8, RNF128, SLC34A2, IFIT1B, SLAMF9, CYSLTR1, PNPLA1, BMP4, LPL, RASL11B, RSAD2, LRP5, CLEC4M, SULF2, HSDL2, GPR82, LILRB2, CCL8, VMO1, C1orf162, CLEC5A, APLN, GNAZ, CXCL6, PDZK1IP1, COLEC12, DLG4, C14orf132, SELENOP, GPD1, FER1L6, ULBP3, CFAP126, CCN4, DOK6, KIAA0319, SHISA2, DHDH, TASL, SAA1, SRPX2, NOTCH4, KIR2DL4, SMPD2, SAA2-SAA4, PRSS35, LDB2, SAA4, KCNS1, PRRX2, ITLN1, IFNK, IL24, COL6A1, RANBP17, OTUB2, CD1E, FCRLB, FOLR3, ADAMTS9, SYTL4, KRT79, TRIM14, FBLIM1, OASL, APOBEC3A, KRT13, STEAP1, STEAP1B, SLC46A1, PTCRA, ZNF683, PDK4, PTGS1, CD300A, SEMA3D, IL6, SERPINE2, PLIN2, MGAT1, DICER1, NCF1, H2BC13, SERPINB7, GAPT, MOGAT1, NRG4, CAT, CD36, VIPR1, STEAP2, ASAP2, SRPX, ADAM12, HSD3B2, CCL20
Column: oncotarget-06-13416-s002.xls-Table_S2-Table_S2_Genes_regulated_in_MDMs_or_TAMs_by_L165_041_ST247_or_PT-S264_in_culture_logFC_0_7_and_FPKM_0_3_medium_R10
Caption: agonist, inverse PPARβ agonists or solvent (DMSO) for 1 day and analyzed by RNA-Seq (**Table S2**)

Genes (269): CXCL13, SEMA3G, ACADVL, RCN3, MT1A, CXorf38, KRT4, PROC, VIPR1, PRR16, MMP19, RNF128, INF2, SAA2-SAA4, C1orf162, SERPINE2, PDZK1IP1, ZNF557, CLDND2, ITLN1, PRRX1, GATA2, CCND1, ACKR1, PNPLA1, G0S2, FAM89A, OTUB2, SULF2, GGT5, IFIT1B, PRRX2, BMP4, ACAA2, PLIN2, TPD52L1, SELENOP, IL33, LDB2, MOGAT1, SEMA3D, CFAP126, IFIT1, SLC24A3, DNAAF4, LIF, STEAP4, IMPA2, IFIT2, SLC7A2, TP53TG3C, TNFSF15, ASCL2, P2RY13, GNAZ, RANBP17, SLC34A2, GNG2, CLEC5A, TNC, PDK4, CD36, SAA4, FBLIM1, MFAP5, CD1E, S100Z, SERPINB7, CXCL2, CXCR1, KMT5C, BCL3, C14orf132, TCF7, TSKS, SMPD2, STEAP1, NIBAN3, TMEM91, NCF1, SOWAHC, SIPA1L2, PCDH12, ETV5, ETFDH, PDE1B, CCL8, SPATA22, CDKN2B, CABLES1, FABP4, CXCL5, KRT79, TMEM135, BCAR1, CD300A, DAPK2, ARHGAP42, ARHGEF28, AMOTL1, DLG4, DNAJC5B, CXCL3, MGARP, NEDD9, RSAD2, SPRR3, MCEMP1, KCNJ10, SLC5A3, CACNA2D3, COL6A1, MTSS1, MGAT1, PDE6G, MAP3K8, SHISA2, CLEC4M, RETN, APOBEC3B, TMEM37, DICER1, LPL, INMT, CCN4, CXCL8, COLEC12, LRP5, RASL11A, ADGRD1, FAM3B, FAM81A, TNFRSF4, FER1L6, CYP27B1, CACNB1, CPT1A, ECH1, SLC35F3, CDH6, TAS2R8, SLC22A5, KRT13, HS3ST1, IL6, GREM1, CCL20, CEP70, CAT, OASL, HEXIM2, CCL4L2, ACKR3, NES, SMPDL3A, ACADS, IFNK, SCN9A, ZNF695, RBP7, TSPAN13, SNCAIP, AQP1, KIAA0319, IFI44L, BDH1, IL24, FOLR3, TNFSF18, GAPT, ARG2, TASL, ADAM12, PRSS35, NRG4, ZNF728, APOBEC3A, NOTCH4, APLN, LILRA5, CD300E, MS4A14, CD226, SYTL4, LILRB2, STEAP2, LPAR3, MMP7, TNFRSF17, HSDL2, KIR2DL4, LRRN1, CXCL1, ABCG2, NLRC4, SLAMF9, F13A1, CCR2, MT1H, LAMA1, STMN1, PTGS1, CMPK2, KCNS1, HSD3B2, H2BC13, LTA, SLC27A5, ADAMTS9, VMO1, MAP1A, ZNF683, HSD11B1, RNF122, SFN, ST14, ACSS3, TRIM14, GPD1, TMEM121B, PTCRA, ZDHHC19, AZU1, ASAP2, DOK6, SLC46A1, GSDMA, FAM13A, SRPX2, STEAP1B, DHDH, HCAR3, PHACTR1, FAM110C, CYGB, RASL11B, FZD4, IGLL5, ULBP3, FCRLB, GPR82, PTGS2, TMEM177, GFPT2, SLC25A20, IFIT3, GIMAP7, ACACB, DPYS, MT1HL1, CXCL6, VNN2, CD6, CYSLTR1, ATOH8, PELI3, OR6N1, OLFML3, SAA2, SRPX, AREG, LPCAT3, SIGLEC11, SAA1, ANGPTL4, GPA33, ETFB, CLEC12A, SLC25A27
Column: oncotarget-06-13416-s002.xls-Table_S2-Unnamed_1
Caption: agonist, inverse PPARβ agonists or solvent (DMSO) for 1 day and analyzed by RNA-Seq (**Table S2**)

Genes (231): SOWAHC, CABLES1, INMT, SMPD2, ME3, TDP2, HSD3B2, FAM3B, KCNS1, SLC16A12, FAM13A, PDK4, IQGAP3, TMEM177, EPAS1, HSDL2, MAP3K8, KBTBD11, S100Z, ACSM3, KLF11, ACADVL, TP53TG3D, SLC25A20, RCN3, FOS, DPYS, RBP7, SEMA3D, NAPRT, TCF7, GPD1, PPP1R15B, TMEM37, SRPX2, KRT79, TMEM163, NLRC4, RASL11B, FBLIM1, HS3ST1, LAMA1, BMP4, SYTL4, MS4A7, LDB2, ZBTB34, ACKR3, CACNB1, RSPH3, CPT1A, SLC24A3, CXCL2, PNPLA3, COL6A2, C1QC, CHDH, FCGRT, SLAMF9, ACAA2, SRPX, FAM187A, LPCAT3, ETFB, ANKRD1, HP, RNF122, CMPK2, ANXA1, AQP1, LPAR3, TP53TG3, TP53TG3C, PNPLA1, FAM89A, TMEM127, ETFA, AKR1C4, IFIT3, ARHGEF28, CLDN23, CD300A, ZNF683, TMEM150B, FIG4, SLC22A5, DNAJC5B, PHACTR1, SIPA1L2, TSKS, RETN, PHLDA3, IGLL5, PLIN2, ECH1, TMEM91, IMPA2, COL6A1, FCGR3A, DNAJC12, GPR150, CD52, CXorf38, ZDHHC19, RANBP17, KCNE1, TRAF3IP2, LRRN1, SCARB2, CISD2, ABHD5, BCAR1, MS4A14, SYT17, KIAA0319, TMEM232, COQ5, C14orf132, CAT, SLC27A5, SFN, PLPP3, SPRR3, IFIT2, TP53TG3B, CD36, MFAP5, PDE1B, CXCL1, TMEM135, ETFDH, MOGAT1, NR1H3, FOLR3, KCNJ10, SEMA3G, CCL20, ITGA2, PRSS35, H2AJ, APLN, TSPAN13, HMOX1, MCEMP1, IFIT1, DGAT2, TASL, CYGB, OVOL1, KRT4, ACSS3, FABP4, KCNK13, CXCL6, IL27, ADORA2B, GPR35, PRRX2, H2BC13, CCDC169-SOHLH2, VSIG10L, ST14, MT1H, CXCL3, RSAD2, ABCG2, TOM1L2, CXCL5, ULBP3, IFNK, INF2, FPR3, DNAAF19, OASL, C1orf162, AGPAT4, DNAAF4, TRIM14, AMOTL1, IL17RB, CXCL13, MGARP, CEP70, MEGF9, FZD4, MMD, DTX4, PCOLCE2, ZNF728, MT1HL1, ANGPTL4, SPATA22, STMN1, DLG4, ACACB, SAA4, MGAT1, TLR4, OR6N1, CLDND2, ANPEP, MMP19, PDE6G, OMP, KMT5C, SPOCD1, CYP27B1, RRN3, BIRC3, IFI44L, SERPINB7, STEAP2, CDH6, TPD52L1, LRP5, CFAP126, SLC25A27, HPR, LRFN4, ZNF695, GREM1, PELI3, ZFP92, DICER1, ACADS, CXCR1, SNCAIP, TAS2R8, GPA33, IFIT1B, MACC1
Column: oncotarget-06-13416-s002.xls-Table_S3-Table_S3_PPARβ_δ_target_genes_in_Venn_diagrams_and_sccatter_plots_in_Figures_2_and_3; oncotarget-06-13416-s002.xls-Table_S3-Unnamed_1
Caption: agonist, inverse PPARβ agonists or solvent (DMSO) for 1 day and analyzed by RNA-Seq (**Table S2**)

Genes (421): HOXB8, PLPPR1, LAMP1, STAT1, MAL, PCMTD2, MOBP, ACADVL, ANKRD45, NAT2, PCDH9, RADX, MOGS, H3C4, PCGF3, DSPP, VMA22, MAP2, RNF152, KNL1, CD81, MLXIPL, DENND1A, ISCA1, MEIS2, FAM13A, KCTD2, NCOR2, RAB31, ST6GALNAC3, P2RY10, SGCA, LPCAT3, IL1R2, ATAD5, ARHGAP40, RCOR1, KPNA1, ZC3H7B, GMEB2, STON2, PGM2, H1-4, NLRC4, MCOLN3, EPAS1, DMXL2, CBX8, PDE1C, GNAQ, CHCHD6, GCGR, EFHB, AGPAT4, C7orf57, NTF3, C3, CHRNE, RPS6KA2, QRFPR, ZNF692, TJP2, COG7, ID4, SHOX, ACSL5, TRPC7, BTBD9, PTPRT, TASL, DCTD, CCBE1, CLYBL, UTRN, SORCS2, XDH, ARHGEF10, NR1I3, TUBB8, RAPGEF6, SLC22A11, ADGB, KYNU, MACC1, FCHSD2, NR1D1, UNC45B, DLEC1, GNRH2, DLGAP1, EPHA8, DPH5, SEMA3C, WNK2, IFT54, FAM174B, ZNF668, OR10H1, PRMT9, C6orf118, RP1, MTUS2, PDK4, FOXN1, VPS37D, PCDH7, ZFHX4, BNC2, ANGPTL4, SLC28A2, RPL10L, KIF1A, ITGB2, MYT1L, CAMK2B, ERBIN, MSMO1, SLC17A6, GTF2B, CTSD, APH1B, DLG2, ZNF484, GMNC, LSAMP, TMX3, CRLF2, BAGE5, AEBP1, TXNL1, NEBL, SLC6A2, TAF1B, ITPR2, NCALD, BARX1, NRG1, STK32A, KCNIP1, PI4KB, TBX3, TMEM132C, GPR35, FABP4, ADGRA1, TLE4, PGR, SPOCK3, ABCA13, HTR4, ART4, GC, STX11, ECRG4, ADGRE3, SERPINI2, GFI1B, PLXNA1, MBP, BBOF1, DOCK5, IL1B, SH3BP5, RABAC1, GRIA3, INHBA, COL25A1, INPP5F, GOLM2, FCGRT, SELL, FOXN3, DNAH8, CSNK1G2, PACRG, RORB, RELN, LCOR, TAF1A, SLC30A10, ATG16L1, MBD5, PLIN2, ZNF423, ACSF3, MTAP, ETFA, COL5A1, VSIG10, PSMD13, MYL10, STXBP2, H2BC13, IQCK, NID2, MYO5B, PKN2, RASA3, TMED2, BLCAP, HDAC2, DOK5, FAM156A, PTP4A2, PSMB1, NTNG2, CFAP46, LRP5, NR2F1, MGAM, TAC1, TP53I3, EML4, AFDN, PPP2R5C, CDH4, DIAPH1, HAUS3, KLF8, CTAG1A, TNS3, CEP152, SPACA4, CACNB1, IGLL5, FOXP2, GORAB, CACNA1B, SPSB1, CXorf38, ITIH4, HSD17B12, OSBPL5, PDE4B, DNAH9, RAPH1, ATP10B, PAK3, ACSL3, CWC27, HTRA3, EXT1, CTNND2, PHACTR1, CHD5, MEIS3, FECH, CLVS2, CD52, CPT1A, PAX2, LGMN, TTLL5, MSRA, PTPRR, DOCK10, MDGA2, MKI67, FBXO17, FRMD4A, DEFB1, MELTF, SWAP70, SNTG2, IGSF5, FUT8, OTUB2, PKHD1L1, AK9, PTGR3, LCP1, CUL2, OR51I1, ZBTB20, CPQ, SACK1F, CAT, XCR1, MECP2, SUPT6H, INIP, GPX3, HADHB, OR2W3, PLXDC1, ATAD2B, RIT2, LY6H, ADARB2, TMEM127, TC2N, LRRN3, CPAMD8, SH3KBP1, POLG, FNTA, BRIP1, HOXD10, DICER1, DGKB, MRPS22, VENTX, CISD2, NEU4, ITPR3, B4GALNT4, MAP3K15, HMGN4, INSM1, ABT1, DACH1, PPP1R15B, ENTREP2, PGS1, PLXNA4, SDCBP2, SNRPF, DLK1, RBFOX1, PRLH, OR11H1, JOSD2, ECH1, HMGA2, BRSK2, APLP2, TCERG1L, EML1, TMEM170B, VCF1, MMP15, TULP2, MAP3K8, CACNB2, PARD6G, SCN7A, PIP5K1C, SIN3B, ARB2A, NKAIN2, STXBP5, VCX, CERS3, CELF5, ETFDH, KCNA2, PREX2, TNFRSF13B, MAP4K4, AMER2, LRBA, MECOM, DDX10, NPBWR1, IL3RA, POM121L2, CNTN4, OR2V2, ZZEF1, HIVEP3, SPACA1, PLLP, SUGCT, KRT35, SEMA4D, FOXB1, ANKRD44, PINLYP, SLC25A20, GALNT9, BRD3, NQO2, CTNND1, CSMD3, PDE10A, TDP2, WNT3A, NOC4L, A1CF, KCNT1, CCDC178, CNTN5, SPHKAP, TCF7L1, SNX14, IL9R, KLK12, PAK4, TRUB1, FPR1, NCAPH, DCDC2, UBIAD1, ACAA2, ETFB, CNST, HAAO, RNASE11, SNX19, SCGB1C1, CDH23, DHTKD1, TUNAR, FMN2, PCSK5, FILIP1L, SYNE1, NUP214, PPL, SBNO2, CHKA, ZFPM1, RUNX2, TNNT3, BARX2, C10orf71, SPTB, TNFRSF11B, PRSS16, TP73, ADGRB1
Column: oncotarget-06-13416-s002.xls-Table_S4-Unnamed_5
Caption: agonist, inverse PPARβ agonists or solvent (DMSO) for 1 day and analyzed by RNA-Seq (**Table S2**)

Genes (1444): ZNF142, COL27A1, IL10, ERV3-1, SMPDL3B, SSBP4, BCAM, CATSPER2, HECTD2, TNS1, FMOD, KDM4B, ARL4D, COLGALT2, RBMS3, EPHB4, ZNF333, PTGS2, FOXP1, MAPK7, GNB2, CD55, TGFB3, HUWE1, PDK1, TPPP3, RNASE1, NCOA2, FBLN5, CRYAB, GANC, TOE1, OLFML2B, OAS1, SLC40A1, ZNF33B, DDX51, SHROOM1, OSGEP, ZNF587, ARID2, ZNF276, AMOTL1, DRC10, ZFAND4, FGD2, CMTR1, YPEL2, DHX58, SRA1, KLK11, CSAD, YAP1, NEURL2, WDR46, OXGR1, SFSWAP, HRH2, DNAAF1, PXDN, MED12L, DDX5, WIPF2, RPS6KA4, USP4, LRIG3, GYS1, DIP2A, NSD1, TSPOAP1, RB1, ANKHD1, LGMN, PCNX3, TRIB1, GAB2, ABL1, ATXN7, MXRA5, PRKRIP1, ADAMTS17, KAT7, SORCS2, MIDN, NPIPB8, OAS3, MTMR3, CCN4, RCVRN, HS3ST1, LRRC37A, SLC34A2, ETV5, KDM2A, YEATS2, PLSCR4, TTC17, FMN1, ADAMTS1, TEP1, GMEB1, GTPBP1, ZNF331, KMT2B, ADAR, RCAN2, DNM1, WDFY2, RAP1GAP2, CPT1A, DHDH, FHIP1B, SOWAHB, MYO5B, TAF1L, FNBP4, ZC3H12D, RUFY3, ASAP2, TRIOBP, TMIGD3, ALDH1A3, SCARA3, FKBP10, CDC42EP4, IBA57, SPIN1, MEF2C, CCDC33, MEIS1, ITGB4, CCDC89, SDCBP2, MEST, TNRC18, ANKHD1-EIF4EBP3, PPIP5K1, NKTR, PHLDB2, MAPK8IP3, SPATA25, LYPD2, MTMR11, B3GNT3, FOLR2, PHF14, STAT3, SLC46A1, KANK2, NFIL3, REC8, RPH3AL, RNASET2, KDM5C, NMNAT2, HDAC7, RPGR, KIAA1614, EGLN3, HIVEP3, INHBB, BTBD19, FFAR3, ITGB6, ZNF445, NTN4, SDE2, HELZ, THY1, CUX1, MAML3, DNAJB1, FSTL1, KCNK1, PAPSS2, AGAP4, KIAA1958, NFIB, PDIA5, NISCH, PCNT, KAT6B, VCAN, PRUNE2, FOXRED2, MORC2, CABIN1, CHD6, C1orf162, AXL, PGA4, PRKCSH, GTF2IRD2B, HECTD4, CASZ1, SLC37A3, PTK7, DIP2B, NPIPB2, PCDH7, ZNF326, UBE3A, MAT2A, BMP2K, FBLN1, KDM3B, TSPAN14, TCAF2, BCL7B, EIF4G3, KIRREL1, HELB, MLXIP, LUM, RSAD2, CSPP1, KDM1B, VSIG4, SCNN1A, AGAP9, ATF7IP, CHCHD7, EBLN2, NHERF2, ANKS1A, CALML4, UNC5B, FBXO17, AAK1, C1GALT1, DIDO1, POU2F3, KIFC3, AREG, TSC22D3, POFUT2, AADAC, NET1, ST6GALNAC1, YWHAH, CD2AP, KANSL1, POGZ, NPIPB4, ELMO1, FBLN2, CDH1, SPNS2, OLR1, SFPQ, ARHGAP8, VGLL1, JMY, TM4SF1, HAS1, LRRC37A2, HMOX1, MSLN, ERMN, IFNAR2, ATXN1L, RARB, MYH14, JMJD1C, ITPKC, NID2, USP42, TSPAN1, DUS3L, ZBTB10, PRRC2C, NAV1, MAL2, DLG4, PHC2, CBX1, NXF1, TCEA3, MYLIP, CDR2L, SP110, NR4A2, GALNT3, CLEC10A, MYBBP1A, FAM133B, MARK2, NXN, ANKRD10, PRSS8, TAF1B, FAM117B, CORO7, SLC38A10, DYRK1A, MYO7A, NUP214, OTUD3, CHML, ELF4, OAS2, ATF7-NPFF, CD14, KCNJ14, SMG1, DNMT3A, PDZK1IP1, TTC21B, STK38, ODF2, UBE2R2, CRY2, THBS3, NAT10, C11orf52, C6orf132, EPHB2, SLC2A10, SCRIB, F2RL1, COL1A1, ZMYM2, SORL1, PTGIS, EGR3, RREB1, SYT7, PLA2G2C, FN1, SMCHD1, DCHS1, NFKBIA, GAS1, RBM6, CENATAC, TTPAL, MXD1, GARRE1, B3GNT7, OSR2, GPC6, SCAPER, PTK2, PLPP2, P4HA1, YBX3, CCN2, EIF2AK2, DHX34, OSR1, REL, TMEM26, FOS, SMARCC1, RALGAPA2, PHF11, GABPB2, CCDC57, ZNF785, ABI3BP, RNF31, EHD2, CAV2, POLE, NUP62, SMOC2, MED26, UTRN, ZNF300, SBSPON, DDX60, NECTIN3, CPEB3, NOS3, TNFRSF11B, FRAS1, BAIAP2L1, TMEM88, KMT5B, ROR2, HOXB7, VTCN1, ITGA9, ZFP36L1, KLF7, TSHZ3, KLK5, CABLES1, NEK3, CAPN3, THBS1, CLDN1, PTPRU, SRRM2, LRRTM1, RIN2, TMEM154, YJU2B, GPR65, NPFFR1, C4BPB, GNG12, SRCAP, NT5DC3, PTPN2, KRAS, ZNF70, JUN, TNRC6A, SIGLEC14, ELF1, SNAI2, TRIM8, PTPRS, CRB2, CDH6, NFIA, ADCY6, NCOA3, FOSL2, ILDR1, MRO, BCOR, KRT17, ADD1, RBPJ, EGR1, ZBTB20, CLDN4, NR4A1, LYVE1, SLC22A23, AQP1, RAPH1, H3-5, KRT6B, PLCB1, CORO7-PAM16, PCDHGB7, INO80, COL3A1, BACE2, CRACR2A, HOOK2, CNN3, IGFBP6, DIS3L2, DCAF15, ERRFI1, CXCL12, RSKR, PLIN2, R3HDM2, ATP6V1B1, COLEC12, AHR, KCNK15, LRRC4, BRD4, CD1D, UBE2O, PIGM, ADAT2, HP, HSP90B1, KDM6A, EPHA2, DDR1, DUSP1, CDH3, CFB, NNMT, TGIF1, SH3BGRL2, C19orf33, KMT2A, EFNA5, LMO2, COL5A2, PRDM1, RTTN, BTBD9, MEF2D, ACKR3, PTBP2, SESTD1, FOXJ1, ADGRE5, KMT2D, MAP3K8, WDR70, PLAC8, AMOTL2, ESRP1, PCOLCE2, PLEC, CFAP96, GRHL3, CLIC5, LIPN, ZNF44, TASL, MYC, TRPM4, CDC50B, PGA5, BRF1, MX1, ASXL1, CCDC186, PRPF40B, PGS1, XXYLT1, ADIRF, SIGLEC11, MYRF, CDK13, SAMD4B, RHOBTB1, EPC2, KRT7, S100A14, BRWD3, KRT80, AIG1, NPAS2, HERC5, ILF3, GON4L, ADSS1, MISP, ARID5B, TNRC6B, CRIP2, ZNF462, FOXJ2, ARHGAP45, TES, PRPH, TET2, GMDS, MSH5, ADM, DSC2, METRNL, SETD2, RAB3IL1, PAQR7, DHODH, SPIDR, LMO7, FGFR3, STAB1, COL18A1, EP300, TPPP, ZNF704, GATA6, SH3TC1, ERBB3, PLXNB1, PRSS23, TCOF1, DSE, PGA3, ITIH4, DTX3L, CD163, CREB5, MARCHF6, FBN2, FUT2, EVPL, EGFL6, NLRP3, ANGPTL4, PDE1B, H2AC25, MFAP2, CALD1, PTGER2, ANXA3, OGA, CPA4, SOX9, TPM1, CALB2, HOXB4, TNFAIP3, KLF6, MED13L, MAFB, DKK3, INTS3, RERE, SIN3B, MALL, RNASE3, DNAH17, DNMBP, HPR, CADM3, CAV1, MTSS1, LRRN4, LCN2, RFX2, KRT5, SMAD3, SBSN, EPCAM, KRT16, ARID1A, LOXL1, SMARCA4, KDM5A, RGL1, IKBKB, PROSER2, DGCR8, TMCO6, SYN1, TLR1, ESPN, RUNX1, THBD, UPK1B, RSPH1, NFKBIZ, TUSC3, BAZ1A, TRMT10B, TRIM58, WSB1, TBC1D22A, PROM2, HSPG2, MIDEAS, ARID4B, PIK3R1, LARP6, F5, LCA5, SUCO, H3-3B, HAND2, QSOX2, TBL2, LYPD1, SDC3, IGSF9, BTG2, MATN2, TSPAN13, ATXN2, GTF3C1, ZXDC, RARA, PIGL, SMIM22, AGR2, NRIP1, CHD2, MUC16, KIAA1671, HTR7, YES1, EFNB2, BACH1, CNN1, TRIM11, PRR15, MATCAP1, L3MBTL1, SLC25A19, ZNF185, THBS2, HES1, PDP1, APOA1, RGMA, ASS1, GTF2IRD2, BTG1, ACADVL, BAZ2B, PIKFYVE, SHE, TSC2, LRRK1, TATDN2, LDLRAD4, SHROOM3, CHD7, IFRD1, LRRC37A3, ZNF655, TRPC6, HBEGF, JUNB, ID1, USP18, BRD10, PWP2, ZFC3H1, CCNL1, PGBD1, TLN1, SLC25A37, FOXC1, PER2, LAMA3, UBR4, CDON, SLPI, GRB7, CRAMP1, BRAF, SCEL, EXT1, FMNL2, HKDC1, CCDC17, SNAI1, BBX, LEMD1, FAM193A, SNAPC4, LRRC8E, EMP2, ZC3H4, MERTK, MDK, CUEDC1, GOLGA4, CDCP1, FBXO42, TRH, CCDC80, NYNRIN, ETV3L, TMT1A, EGFR, ST8SIA4, NCOA6, ZSWIM8, GCNT1, RASA2, TTLL3, RARRES2, KLK8, TIMP1, PPP1R15A, TMEM51, PRR15L, MFAP4, LIMCH1, HELZ2, PLK2, SYNJ1, TSPYL4, WNK1, VWA1, ATP2B1, EPHB3, SLC4A3, PPP2R5B, KRT23, AGAP1, SRRM1, KRT19, CCDC8, PRR5-ARHGAP8, HSPA2, LOXL2, STK17B, HIVEP2, DEF6, LDLRAD3, CTSL, TUFT1, ZNF394, ARF6, SIN3A, ATOH8, LY6G5B, FGF13, INPP4B, SPTLC2, RNF216, CHMP1B, SULT1B1, LAMB2, NDST2, FLNC, ZNF33A, WFDC2, EMB, ZNF292, COL5A1, SMG7, TFPI2, FBXO11, DAB2IP, IMPA2, ADAP2, LAMC2, TRRAP, TRIM56, SULF2, ZFHX3, ATG2A, ZBED6, ATP11A, RGS2, DHX33, DOCK11, TRIM17, CD28, SAMD12, OCLN, BCL6, SMURF1, DYSF, KRT8, SIK1, PTPRH, EPB41L2, TAMALIN, SETD5, PRG4, CFAP210, RBM10, RETN, DLG5, LAMA5, L1CAM, CEP72, ABHD11, ZNF503, TRNP1, ADD3, PTGFRN, ZNF587B, CASP10, DOCK2, TRAPPC9, CH25H, CLSTN1, CGN, ACKR2, LRATD2, CREBBP, ARHGEF16, SMARCA1, THEMIS2, BRD3, GAB3, USP36, CDC14A, DOCK5, NR2F2, COL4A2, KRT18, ZNF26, RHPN2, PPFIA4, GPRC5A, SKIL, WT1, MED12, PARP9, SH3BP4, SPATA6, ID4, UBE2H, RAB25, CHSY1, THSD4, TTN, APPL2, AEBP2, IL1RAP, EDNRB, RUBCNL, TMTC2, DICER1, ATXN7L1, MCL1, SLC9A8, ZNF483, FBN1, CCR2, MUC4, STAT2, SLC44A4, SNX18, BRD1, PNRC1, SLC7A2, SLC11A1, DCAF16, CFP, BCO2, EFNB1, S100Z, ZNF852, PDE2A, MBTD1, CD163L1, ENG, TLE4, MAN1C1, PKP3, STK36, PLK3, ASH1L, TCIM, ARL4C, ANTXR1, PPP1R15B, SCAF4, LRG1, SVEP1, LRP1, CPXM1, CP, CFH, IFIT1, GPRC5B, DNAH1, C5AR2, GZF1, KAT6A, MYBPC3, RAPGEF2, IGF2BP2, SLC16A7, POSTN, DENND1A, NFAT5, MPZL2, ZNF746, SYNE3, MT1M, ZFP36, SH2D4A, PDK4, RNF213, COL8A1, LDHA, PDLIM3, ADGRL2, CNOT4, MAP3K1, GSDMC, IL19, LPCAT1, P2RY12, CCDC170, C4A, SENP7, MLXIPL, CTNND1, ZNF783, REV1, PALMD, BCLAF3, TLNRD1, NF1, SON, ARHGAP21, VCAM1, MAML1, NUDT3, CD93, PER1, KLF10, ZNF395, MTHFD1L, PDZD8, GPR42, TAGLN, CD248, PI4KB, TUT4, EFNA1, IGF2, CMPK2, DSG2, SCAF8, TGM1, ZNF592, EPB41L3, CD5L, MAPK8IP1, DCN, PARD3B, C1orf116, SNCG, DVL3, ANKRD44, LTBP2, ZNF160, RAPGEFL1, ARHGAP26, MDFI, DMKN, RBM44, SOX17, NUAK1, GAL3ST4, OTUD1, AP1B1, PLOD2, ZNF496, PLA2G2A, OSMR, ENAH, DNAJC22, CLDN3, DYNC2H1, ARSI, TP53, FHDC1, CARD10, C1QTNF1, SATB1, CDH2, ZNF532, CCN1, TP53BP1, FAM20A, RECQL5, SSH2, CELF2, IFI44, KLK10, ABCA1, FUT8, IRS2, TRIM14, CHD1, ADRB1, PALLD, ERICH1, GJA1, FOXJ3, DOCK8, VTN, CYTIP, WDFY3, EMX2, ZNF337, SLC24A4, PATJ, PKN2, PCDHB5, VARS1, FCGRT, TBC1D14, SEPTIN8, UBXN10, NR6A1, PLEKHG2, RAPGEF6, EZR, NRBP2, ADNP, XRN1, MUC1, AKAP8, ARHGAP1, ERO1B, PLAT, YLPM1, IFIT2, RNF135, S100A12, IGLON5, SEC16A, EHBP1, PCYOX1L, IRF7, DHRS3, DISC1, SAMD9, WWC2, STON2, RTEL1, TEC, YY1AP1, TMEM98, ANGPTL2, ANKH, CEACAM1, TMPRSS4, PARVA, FAM110C, RUBCN, TUT7, TRIM38, MTA2, PODN, EYA2, ZNF217, MGP, NEO1, PPL, GFRA2, PHACTR4, CCL20, GABRE, ABI3, AGO2, PHF8, TMEM131, UIMC1, FZD5, NPIPB5, ELL, PHACTR1, CSRNP1, MEDAG, COTL1, HIC1, PLEKHH1, LARP1, EHMT1, ZFAT, DOK7, TRAF5, TMEM106A, PLXNA2, TMEM125, B3GALNT1, IER2, NFIX, TNFSF18, TEKT2, DGKD, ATAD2B, PROSER3, CLEC16A, RBP4, SMARCC2, TIMD4, SLC2A5, SBF2, SELENBP1, DYNC1H1, ZNF516, SPARCL1, HHIPL2, C3orf62, NUMA1, FHAD1, TFAP2C, FAM3B, SRSF6, KLK6, C11orf96, PLEKHM1, XCR1, COL1A2, IGFBP3, IRAG1, SMAP2, EFEMP1, ASGR2, RC3H1, HSPA1B, ETS2, DES, GADD45B, HDX, DNAI7, TECPR1, KLF2, MYZAP, ZNF660, VEGFA, ARHGAP32, PELI1, NAMPT, SLC6A8, HAUS7, KDM4C, JDP2, CXADR, TASOR2, CHIC1, PCDH12, ALS2CL, UACA, HYOU1, CEMIP, ANKFY1, PPRC1, GATAD2B, PFAS, SLC8A1, APBB1IP, TENT4A, GALNT10, FGFR2, KLF11, IBSP, ARL4A, EPGN, SAA1, CAPN13, STON1, PAN3, WNT2B, GPX8, GJB3, PKHD1L1, RESF1, EML1, KCNMB4, LRRC70, PFKFB3, ARMC2, NR2F1, ERC1, C17orf107, STK38L, PAPPA, KRT15, PRMT2IP, ITSN1, RGL3, SEZ6L, PTPN13, RRAD, ADRB2, TRIM25, RPS6KC1, CEACAM19, XKR6, RHOB, APBB3, MSS51, AGAP6, RIMKLB, DOC2B, EPB41L5, RNF141, TRIM29, KMT2E, HK1, DENND4B, CLASRP, SUSD2, KLK9, ATP13A1, NFIC, AKAP13, CEACAM6, BRD8, ARNT, RIGI, KLF3, GARIN1A, FOSB, SLC12A9, KATNIP, VAV3, ZNF212, MDM4, TTBK2, PTPN14, LRRC2, STK10, HOXB6, TNKS, GPRC5C, TET3, SLC9A9, GRHL2, VASN, FUT3, PCDHB13, TINAGL1, PRKCE, ZBTB47, DENND3, VAV2, PRR5L, NCOA1, CEP164, DSC3, ZNF335, ISG15, BPTF, DEFB1, OASL, MAST4, CSF1R, SFN, LAMA4, ARID1B, ADAMTS2, GPATCH8, TLE3, STK11, CNPY3, MACF1, CFI, UPK3B, KCNC3, LAMB1, ANK3, GPR183, AMOT, MED14, PTTG1IP, ZNF609, CSNK1E, SPRY3, IFI44L, ABI2, HSPA1A, SH3D19, PALM, PLIN5, ATAD3C, BNC1, EREG, SRGN, MXRA8, RNF149, RBM4, RGL2, TAF1, TOB2, HCFC1, HSPB8, EP400, LIMD1, NTN1, BNIP3, MX2, ACP3, TPCN1, RBM33, DDIT4, ARHGAP29, DDX21, MACC1, ITGB8, CEBPD, RBKS, STRN4, BMP4, ARHGEF40, KLK7, SAT1, AHCTF1, SMC1A, EMP3, AGFG1, TRAM2, PARD3, CRACDL, HECA, IFI27, CUL9, ZZEF1, SPEN, NR2C2, SAA2, WWC1, ARHGAP27, NPIPB13, NEDD4, LOX, LRRC1, ANKRD11, ATP10A, ARRDC3, LRP5, SLC15A2, CDK12, CPZ, C4B, SULF1, DDX3X, MARCO, SIPA1L2, AGAP5, KRT6A, AP2A2, CTBP2, SUSD1, ZEB2, CEMIP2, FFAR2, GPR75, KLF4, NCKAP5, MTCL2, ELF3, CLDN16, IFIT3, CDH11, SRSF5, ADAMTS9, GGT6, PTPRJ, PHYKPL, CCDC141, PKP2, HOXA5, IGFBP2, RCN3, RHOBTB3, ZSWIM6, HERC6, EPS15, PBX1, HEG1, MS4A4E, FOXO3, SACK1A, SSBP2, WNT5A, F13A1, CYP4B1, ATF7, FOXQ1, HGS, SZT2, TTC31, IER3, NHSL1, AOPEP, KMT2C, TEAD1, PLTP, ITIH5, NSD3, RRBP1
Column: oncotarget-06-13416-s002.xls-Table_S5-Table_S5_Genes_upregulated_in_TAMs_in_vivo_versus_MDMs_log2FC_0_7_FPKM_0_3
Caption: agonist, inverse PPARβ agonists or solvent (DMSO) for 1 day and analyzed by RNA-Seq (**Table S2**)

Paper: PMC4537024 (part 1 of 2)
